Paper: PMC6779894
Source: Rummagene, which extracts columns of genes from supplementary tables. Genes are given as human symbols even where the study used another organism, and not in the table's order.

Column: 41419_2019_Article_2010.nxml--Gene_symbol
Caption: group showed that most of the typical human tumor-associated macrophage (TAM) markers such as Stabilin-**1**  Gene expression analysis of pBM(MDI) versus pBM(M-CSF)P2RY12P2RY14CCL13F13A1FCER2PDK4GLDNADORA3CD200R1LYVE1DAAM2EPS8SESN1SEP3MAOACD209FGL2SHMT1MTSS1SOCS1
Genes (20): SEPTIN3 CD200R1 MAOA EPS8 SOCS1 F13A1 CCL13 FGL2 FCER2 PDK4 SHMT1 SESN1 MTSS1 GLDN CD209 ADORA3 LYVE1 P2RY14 DAAM2 P2RY12

Column: 41419_2019_2010_MOESM1_ESM.docx-0-Gene_symbol
Caption: To identify genes that are up-regulated by ADP in P2Y**1**  Supplemental Data
Genes (11): TNFSF8 CCL3L3 IL1B CXCL2 CXCL8 CXCL3 TGFB3 PPBP CCL20 TNFSF15 HBEGF
